Paper: PMC7533498
Gene lists read by software from the paper's tables and supplementary files (Rummagene). Names were converted to human gene symbols, whatever the organism studied; row order is not kept.

Column: mmr-22-05-3840.nxml--Target
Caption: at 37°C. The membranes were probed with specific primary antibodies (Abcam), as listed in **Table II**  List of primary antibodies used for western blottingAQP2AQP5AQP8MMP-2MMP-9E-cadherinN-cadherinGAPDH
Genes (6): AQP8 MMP9 AQP5 MMP2 GAPDH AQP2
